Paper: PMC4176999
Source: Rummagene, which extracts columns of genes from supplementary tables. Genes are given as human symbols even where the study used another organism, and not in the table's order.

Column: 2045-3701-3-44-S1.pdf-0-Nearest_genes
Caption: study showed that significant associations between KD with CAA formation and the SNX24 SNP rs2889**1**  Additional file 1: Table S1Summary of the SNPs from SNX gene family associated with the CAA formation in Taiwanese Kawasaki disease. Table S2. Haplotype distributions of SNX24 gene SNPs associated with the CAA formation in Taiwanese KD patients. Table S3. Genotype distributions of SNX24 gene SNPs in Taiwanese male and female KD patients. Table S4. Genotype distributions of SNX24 gene SNPs in Taiwanese male KD patients. Table S5. Genotype distributions of SNX24 gene SNPs in Taiwanese female KD patients  Click here for file
Genes (7): SNX29, SNX10, SNX16, SNX20, SNX22, SNX17, SNX3
